Paper: PMC12533130
Source: Rummagene, which extracts columns of genes from supplementary tables. Genes are given as human symbols even where the study used another organism, and not in the table's order.

Column: 41419_2025_7997_MOESM3_ESM.docx-0-Name
Genes (6): CKM, GAPDH, MYC, FBP2, GPI, HKDC1

Column: 41419_2025_7997_MOESM4_ESM.docx-0-Antibodies
Genes (9): CKM, SLC2A4, FBP2, GPI, PGAM1, HK2, MYC, HKDC1, ENO1
